Paper: PMC13741385
Gene lists read by software from the paper's tables and supplementary files (Rummagene). Names were converted to human gene symbols, whatever the organism studied; row order is not kept.

Column: JOR-44-0-s001.docx-1-Gene_Name; JOR-44-0-s001.docx-2-Gene_Name
Genes (38): ACAN, ACTA2, ADAMTS2, ADAMTS4, ADAMTS5, BGN, COL1A1, COL1A2, COL2A1, COL3A1, COL5A1, COL6A1, COMP, DCN, ELN, ESR1, ESR2, FGF2, FMOD, FN1, GPER1, LOX, LOXL2, LUM, MKX, MMP1, MMP13, MMP3, MMP9, PGR, PIEZO1, PRG4, SCX, TNC, TNMD, TRPV4, VCAN, VEGFA
